Paper: PMC11328443
Source: Rummagene, which extracts columns of genes from supplementary tables. Genes are given as human symbols even where the study used another organism, and not in the table's order.

Column: 12884_2024_Article_6526.nxml-Table_3-Gene_name
Genes (5): OSMR PIK3CB CXCR6 GAPDH IL1RAP

Column: 12884_2024_6526_MOESM2_ESM.xlsx-Sheet1-AZGP1
Genes (1374): ACTG1 IL5RA FGF6 IL17RA CCR10 ESRRA SECTM1 MAVS TAFA4 CD8A ROBO3 MCHR2 ACVR1C PLCG1 CAT IL25 RFXAP ACO1 LEPR KLRC1 CRLF2 SFTPA1 LTF ADM HSP90AA1 CCL19 RARG MDK NOD1 GDF1 GAST CSF3 GHRL PAK3 NR0B2 PLTP REG3G TNFRSF18 LCNL1 DEFA3 CD40 ADRB2 SEMA5A FIGNL2 PPP3CC PRDX1 NAMPT GNRHR PTGDR IL23A CMTM5 MC2R TRPC4AP SERPIND1 PGF TGFBR3 TYK2 MMP12 TNFRSF1A PDGFRB ILK TUBB3 CER1 COLEC12 KCNH2 CHP2 AKT1 INSL6 CCN2 GIPR SLIT2 PIK3R1 SH2D1B IL12B HSPA1L EBI3 CCR9 S100A12 NFKB1 SCG2 TLR3 C5 ADAR INHBB FGFR3 CALR HSPA6 SYK PLXND1 NPPA GDF11 LGR6 LTBP2 VIM HBEGF TAFA3 NRG2 ITK CXCR6 NR2C1 NCR2 CSPG5 NR2E1 NOS2 CRH DAXX CXCL2 CXCL10 PTGER1 HSP90AB1 PPBP MLN PSMC2 AGRP INPP5D TLR1 KIR2DL2 SCTR ADIPOQ XCL2 IL17RD IL10 IL24 TMSB4Y CRLF1 ISG15 TCF7L2 PTH2R KLRC3 PTGER3 GSK3B IL16 KNG1 DEFB116 SLC11A1 NPPB RFX5 FCGRT PGC LBP PMP2 ESR2 ERAP1 CANX KIR2DL1 PROK2 FGF18 NFATC3 TSLP MC4R ENDOU NOX3 IGF2R DEFB130A PTGFR HSPA5 NR3C1 AQP9 FGFR1 NR5A2 NR2F6 TACR1 FCGR3B AMBN NODAL IL17D CTLA4 NDP SEM1 INSL4 SEMA4A LILRB3 HTR3C BACH2 C3 GUCA2A FLT3LG CLEC4M HDGFL3 IL17RC NR1I3 CCL18 PSME2 PTN TNFRSF1B IL9 MET LGMN PTHLH IL10RA HGF KLRC4 NR4A3 DEFA1B PSMD13 GMFB PCSK2 PSPN A2M S100A2 CREB1 MASP2 TNFSF13 TYROBP ESR1 CXCL9 TIE1 SLPI TNFRSF17 CRP EDN2 CD70 GHRH KIR2DL4 HTR3B PLCG2 PDYN AMH SP1 CCL3L3 TGFB3 RBP1 CD247 DEFB104A HLA-DRB5 HLA-DPA1 SCT PSMD8 ELN GH1 RASGRP3 DDX17 LTB4R2 CR2 SYTL1 BMP3 S1PR2 GDF10 PSMD11 CYSLTR1 PRKCB JUND RXFP3 TXLNA IL12A IL13RA2 DEFB136 ROBO1 STC1 FGFRL1 RNASE3 RXRG FGF14 BECN1 IL31 NRAS CD244 BPIFB3 LMBR1L MICA DEFB114 SPP1 S100A10 BMPR1B ANXA6 GHSR TSHR TRIM22 IFNA1 IL17RB PTGS2 APOBEC3F WFDC2 RIGI GREM2 CARD11 FGF3 CD79B IL10RB IL2 NFKBIZ GLP1R LCN8 GPI KRAS LEP LAT PENK LCN10 TINAGL1 TAPBP FABP5 LCN1 MC3R THRA CRABP1 INSL5 CCR8 ADRM1 NPR3 NFATC1 GHR NEO1 MAPK14 BST2 HLA-DRB3 TNF IL4R BPIFA2 PSME3 RAET1L RETNLB CD4 CXCL5 GPHB5 IL3RA PTGDS CCL27 MANF CBLB TNFSF9 CSF3R NFYB DEFB107B FCN2 ARTN DEFB129 FGF5 GDF3 PIK3R3 VEGFC FGF19 IL12RB2 RBP7 PSMB8 HLA-DOB IRF1 PAK5 PRF1 ULBP1 APLN IL36G IL19 BMP10 RXFP2 FCGR2B PLAUR TEC SHC1 TMPRSS6 JAG2 CD1A CMTM2 HTN1 PLXNB3 LHCGR IL22 EPOR IL27 IL34 ANGPT1 IFNA6 PSMD10 IFNA16 PIK3R2 ZAP70 CTSS ARG2 AREG CXCR2 CRIPTO ANGPTL2 CTSL SDC2 ROBO2 TPT1 TEK CORT RBP5 GDNF PTX3 TRAF3 PTAFR CHGB IFI30 SEMG2 MMP9 IL1A PSMD2 GBP2 CMA1 BCL3 GNAI1 PSMD3 NR6A1 UBR1 FGF1 ANGPTL6 INHBC SDC3 IL2RG MTNR1A FGF13 TRH SEMA7A SLC10A2 PSME1 TRHR RAET1G GDF2 NR1D2 CCK FGF17 FAM3D PMCH LTBP1 IGF2 GRN ITGAV LACRT GPR33 CACYBP RSAD2 RELA CDK4 HDAC1 BCL10 DEFA6 DEFA5 TLR8 PDGFB PPARD GLP2R AIMP1 KIR2DL3 PF4V1 PTPRC UTS2 FGF16 ACKR3 TAFA1 TAFA2 IL36RN IAPP IFNA17 SST TNFSF13B MAP3K8 KLRK1 KL TNFRSF10A TNFRSF11A ORM1 ANGPTL3 AHNAK NR2F1 SEMA3E ADA2 CCL25 S100A7 NPY DEFB1 C5AR1 GHRHR BMP2 NOX5 TNFRSF8 MR1 PSMD4 NCK2 FAM3B TNFRSF25 SFTPA2 CD74 IFNA14 DEFB4A CYSLTR2 SHC3 CAMP IFNG IL6 SKIC2 DEFB126 CSF2RA ISG20L2 CXCR1 TGFBR2 SDC1 FABP9 OXT TGFBR1 CX3CL1 CCL2 KIR2DS4 RAC2 HTN3 IL1RN CXCL8 TPM2 LOC102723407 PSMC4 PDCD1 TAP1 OSMR GH2 S100G SCGB3A1 CBLC TGFB2 IFNL3 PTK2 PDGFRA BPI TANK CCL4L2 THBS1 GPR17 TAC1 ORM2 S100A14 CXCL17 TLR7 PGLYRP4 CSHL1 NCR1 RHOA CST4 ESRRB GFAP FGF23 LEFTY1 IFIH1 CD22 GNRH2 NR5A1 ESM1 CXCR4 CRIPTO3 MIA AEN TBK1 KLKB1 THRB EED DEFB135 KIR2DS5 EDN1 LPA MICB IL13 SOS2 TNC CCR7 SORT1 OPRD1 IFNA13 NRG4 TNFRSF4 CCL7 FGF21 IFNA5 CD86 HLA-DMA FGFR4 INSR IFNB1 AGT S100A3 MARCO LIF TNFRSF10B SPAG11B VEGFD CDH1 IL5 FGF7 PI3 ISG20 SHC2 IFNA8 SDC4 GALR3 DEFA4 PDGFC PTPN11 BPIFB6 CLCF1 RFXANK DEFB121 TNFAIP3 DKK1 PAK1 DEFB119 UCN3 HLA-A PSMD5 PGLYRP2 PSMD7 TMSB10 LYN HLA-B FABP3 MUC5AC CXCL13 DCK HLA-G IL33 RLN1 LCN9 GCG DHX58 NRP2 CBL CCL1 TAPBPL SEMA3D EGF MYDGF CALCR PTGER4 ADM2 C5AR2 HLA-DRB4 RORA PI15 PRTN3 KIR3DL3 PNOC TRIM27 ERAP2 NOX4 GNLY IGF1R CD72 FSHB FAM3C NTS DEFB127 ACVR2A LALBA IFNE COLEC10 PRLH NFYA PTGDR2 NTF3 OSTN SLC40A1 PPP3R2 IL23R RXRA OXTR BMPR2 AVPR1A CCL16 KIR3DL1 FGF8 NOS1 IL32 LGR5 APOM VIPR2 ADRB1 HRG FGF11 NR2C2 TSHB NDRG1 GRK2 HLA-E CSF1 PIK3R5 DEFB131A CD1D PPARG IL15 IL17RE TFRC SAA1 OASL RARA RASGRP1 MALT1 CXCL12 TNFSF18 CCL21 STC2 VIP IL9R PGLYRP1 PGRMC2 CCL24 SSTR1 LGR4 FCER1G LCN15 CD79A HFE CCR4 ELANE PPY BPHL HLA-DOA DCD OSM EIF2AK2 CMTM1 SEMA6C LIMS1 CCR5 STAB2 GNRH1 CTSG MLNR SLC29A3 NCOR2 PRKCG LCN6 DEFB124 NMBR RBP4 SPAG11A GDF7 SEMA5B AVP DEFB103B IL22RA1 DEFB115 ECPAS INHBE S100A1 PRDX2 BMP8A APLNR IKBKB NRG3 APOD RORB TNFRSF13C ITGB2 DEFA1 HCST ITGAL PLA2G2A CD3D S100A16 CCL3L1 BMPR1A CALCRL RLN2 CIITA APOBEC3A FABP7 IL20RA MX2 F2RL1 PSMC6 SEMG1 PAEP UBXN1 SH2D1A CKLF IFNA7 VTN VIPR1 NUDT6 PAK2 VCAM1 SEMA3B IL7R DEFB106A DEFB4B JAK1 PRL AKT3 CD209 NRP1 IFNA10 IL20 IFITM1 SPINK5 PAK4 FLT4 CALCB HLA-DPB1 SAA2 DEFB105A NFATC4 NFYC PIK3CA UTS2B NFKBIA BPIFA1 HSPA1B FABP12 DEFB113 BRD8 SEPTIN7 PDGFA IL22RA2 SEMA4F HSPA8 GDF6 CCL4 NCR3 BMP8B ADIPOR1 TYMP IL12RB1 ARAF HDGF TNFSF12 CD28 CD3E IREB2 MBL2 IRF7 NOX1 TFR2 JUN CCRL2 IL11RA ANOS1 HLA-DQA2 GPER1 SSTR5 QRFP SLURP1 HSPA4 FPR1 GDF9 KLRD1 CXCL14 IL17C PLXNC1 TNFRSF9 CTSB IFNGR2 CCL28 PTK2B DEFB103A EREG TNFRSF12A MAPK1 KIR3DL2 ANGPTL5 NPFF NMB CSRP1 VAV2 UMODL1 AGTR1 PDIA2 CD48 DEFB105B ACKR4 SEMA4G CCL11 BPIFB2 AGTR2 FABP6 ICAM1 CD1C RARB STAT3 GRAP2 CXCL11 EPPIN RAC3 PLXNA2 LIFR IL31RA FGF10 CHUK TGFB1 OPRK1 BID FGF4 CRIM1 VEGFA NR1D1 DMBT1 PPP3CB TNFRSF13B CGB3 IGH IFNAR2 CXCL1 MTNR1B GDF15 PROC XCR1 HLA-DRA CYLD REG1A IFNW1 SOD1 LTA VAV1 STAT1 BPIFB4 PLXNA4 LRSAM1 SOCS1 EPO RETN NRTN IL3 CMTM6 PLXNB2 IL1RAP DEFB110 ESRRG AP3B1 SHC4 PROCR UNC93B1 HLA-C BMP5 NGFR CRHR1 XCL1 TGFA S100A11 IFNGR1 ACTA1 NR1I2 INS-IGF2 TAFA5 NR1H4 BLNK IFNA21 NPR1 SERPINA3 LCK LMBR1 CSF1R TNFSF4 PRKCQ FGF9 ECD SBDS CGA SEMA6D PIK3CG IL18R1 IL6R CD1B FSHR CD8B HMOX1 CNTF PSMC3 PDF ZC3HAV1L CCL20 RNASEL PPARA CLEC11A EPGN ZYX FGF20 NRG1 IL15RA CD14 IGL MAP2K2 S100A9 CSF2 GALR2 NFKBIB CRHR2 PRKCA PSMD1 JAG1 CLDN4 HLA-F ARRB1 IL17B IGK NR1H2 TOR2A LOC102724971 PYY PPP3CA MSTN LANCL1 DUOX2 CX3CR1 SFTPD TCHHL1 PLAU IKBKG HRAS SEMA3G DLL4 LTB4R ANGPTL1 CETP CSK CMTM3 TK2 SEMA3C HNF4A AVPR2 PPP3R1 CGB5 GCGR EDNRB CTF1 TNFRSF14 PROK1 RNASE7 CMTM8 TNFRSF10C DEFB112 RORC CD1E CCL8 CCL3 IL2RB KLRC2 PSMC1 CXCL3 CRLF3 VDR ADIPOR2 C3AR1 FYN PLXNA3 RNASE2 BDNF IL37 VEGFB DEFB106B IL38 BMP4 IRF3 CGB1 IFNLR1 ALB IFNAR1 PLAAT4 CGB8 TMSB4X IKBKE CD81 MAPK3 PTH1R IL7 TG SEMA6A S1PR1 PIK3CD NR3C2 CCL14 FGFR2 TNFSF8 DEFB123 TNFRSF21 PSMC5 UCN PLXNB1 MAPT PIK3CB R3HDML IFNL1 CCN3 APOH NLRX1 RXFP1 OGN PRLR OBP2B ANGPTL7 LCN12 PTH2 DEFB118 PPIA CXCL6 IRF5 KIR2DL5A DEFB125 GPR32 MPO CNTFR CGB7 S100A7A DEFB128 NPPC NCK1 NR1H3 UCN2 NGF CXCL16 GPHA2 FABP4 APOBEC3G PSMD14 BMP1 CSH1 BMP7 NOD2 IL27RA OSGIN1 MAPK8 PDK1 AZU1 HTR3D HJV TNFRSF19 BMP15 FGF22 PPP4C CD40LG SOS1 ICOS CD3G GIP HNF4G IL4 MPL RABEP1 GDF5 EGFR LTB PDIA3 DUOX1 MAP3K14 LCP2 DEFB108B CD320 OBP2A HTR1A POMC EDNRA BRAF ICAM2 NR4A2 SEMA6B ACVR2B TAP2 NFATC2 HTR3A IL17A FLT3 FPR2 WFIKKN1 INHA KITLG GMFG FASLG HSPA1A TNFRSF10D INHBA PSMD6 GALP NR0B1 PML PTH PRLHR CHP1 CMTM7 HLA-DQA1 GRB2 PGLYRP3 LRP1 SLC22A17 FGF2 APOBEC3C ACKR1 SH3BP2 ENG NFAT5 MUC4 OLR1 TNFSF10 CCL23 AGER IL11 FGA MASP1 CXCR3 CTSE IL2RA BPIFA3 INS IFNA4 S100A8 AKT2 PTGER2 S100A6 PLSCR1 C8G TNFRSF11B HLA-DRB1 CCR1 CMTM4 CCL5 BPIFB1 LTBP3 VAV3 CCL26 BTK CCR3 NR4A1 CDC42 DEFB131B NTF4 IL17F PLXNA1 LCN2 SEMA4B FABP2 OPRL1 DEFB104B IL21R IL26 IL36A SRC TRIM5 CCR6 NENF KIR2DS3 DEFB132 ELAVL1 PTPN6 CCL4L1 SEMA4C HMGB1 CHIT1 SEMA3F PF4 IL20RB OPRM1 HSPA2 PGR MSR1 CASP3 FCGR3A PDGFD ABCC4 IL6ST DEFB107A RABEP2 TNFSF15 STING1 RXRB NEDD4 ULBP2 ANGPT4 TKFC DEFB130B JAK2 AR IL18 ACKR2 FOS KDR BMP6 ADCYAP1R1 CALCA S100B LEAP2 SOCS3 TXK TNFSF14 LEFTY2 SEMA4D CCL13 FLT1 PCSK1 GKN1 S100A13 IRF9 IL36R SSTR2 TMSB15A LHB FURIN ACVR1B CRABP2 IDO1 MC1R GAL DES CMKLR1 IL21 MX1 IL1R1 VGF TNFRSF6B OAS1 TLR2 SLIT1 KIR2DS1 TMSB15B NR2F2 CELA1 IFNL2 GRP EDN3 CGB2 NR2E3 CHGA APOBEC3H FGF12 S100Z IL13RA1 OGFR INSL3 GZMB LTBP4 HCK ANGPTL4 MCHR1 GREM1 LECT2 CSH2 MAP2K1 BTC ULBP3 IFNK DEFB134 TLR4 AMHR2 RBP2 RELB HLA-DMB NFKBIE CDNF CD19 WNT5A CXCR5 IL1B RAET1E B2M HAMP IL18RAP THPO ACVRL1 BIRC5 FAS FGR CCL17 CSF2RB CCL15 IGF1 BPIFC IL36B F2R LTBR IFNA2 RAC1 IL1R2 PAK6 HTR3E HLA-DQB1 CYBB RLN3 S100A5 SEMA3A ZC3HAV1 CCL22 IL33R AMELX TNFSF11 CCN1 PDGFRL S100P MIF AVPR1B LYZ RAF1

Column: 12884_2024_6526_MOESM3_ESM.xlsx-Sheet1-Preeclampsia_with_preterm_birth
Genes (1448): TMEM107 IL25 DCAF4L1 GFAP ALOX12 BCL2 ATP1A2 SLC6A3 IL17REL TNFRSF10D MYO7B CIAO2A MMD2 CZIB ABCE1 TPO SEC31A SFT2D1 SEMA3D CD200 SLC45A4 OPN4 SDHA ABHD17B GBX1 HFE CFAP141 FUT3 IQCB1 NICN1 OR52M1 PTPN5 GRM4 CTLA4 NRCAM SORCS1 LRRC18 ARL10 RPS13 ITGA2B REX1BD CSF2RB GTF2H2C_2 DKC1 ACE DIO2 ST8SIA6 NRTN FBXO43 MYO3B OPRD1 KLHL35 CLDN20 ACOT7 GRB2 ADM2 AFF3 PREPL TRH RIBC1 BTBD9 TXNDC2 ALOX15B RTP2 IL20RB TGFB1 PNOC STK24 CACNA1E CYP2A6 ZNF75A IL17B ALDOB OR52K2 PNLIPRP3 ANGPTL7 PLAC8L1 TRIM61 PLEKHG7 KIAA2013 ZDHHC19 DNM2 GLIS3 SAG GNRH2 TSPYL6 BBS9 OR2Y1 TESMIN NGF VPS37D WDR62 BPIFB1 ANO9 KRTAP5-1 REC8 CFAP74 PRTN3 LACRT OTOL1 ZSCAN5B HERPUD1 TMEM52 RHBDD2 AJM1 FEZF1 EIF4H DHX16 HSD3B2 CSH2 LRRC52 UNC80 CPEB1 TFAP2A PTGDR2 GDF3 DEFB119 TRPV5 MGAT3 IL9 TMPRSS7 UCN3 EFL1 UBASH3A PRAMEF12 CARD16 PIERCE1 YIF1B TOX2 TAFA5 AQP12B HENMT1 OCIAD1 KNOP1 ZGPAT ACKR2 DOC2B HNRNPC NUTM2G TMEM244 ANO7 JAKMIP1 SLC12A6 PSRC1 OR2Z1 MESP2 IFI44L CEACAM20 METTL13 NGDN USP44 KCTD11 FBXO41 CCR10 ACTN3 CCL19 NMB TMEM82 C22orf42 C8A DIAPH1 XBP1 KLHL31 ABCD1 KCTD19 SP1 IRAK1 FAM110C IDS ADORA2A SLC9A4 TRIM74 HK2 PDPK1 EXOSC10 MORC4 ADGRL1 TGM1 GDF5 LMTK1 MDP1 UNC93B1 AJAP1 SCMH1 PTGIR FAAP20 ACSM2A OR10V1 NOS2 ADRA2B FAXDC2 RIPPLY2 CYB561 INSYN1 SPACDR SCARB1 KRT5 CALN1 GPR179 TGFBR3 SRD5A2 FGF11 DPRX FYB1 PRF1 MARCO NDEL1 CCL1 IL17D AMER3 RAD17 FAT3 PNCK ZNF331 LRRC3B GHRHR IL17C ASPG OR52R1 GAST PLP1 PRMT5 PLPP5 HAX1 PDK1 INHBE MTRF1 BMAL1 SERPINI2 UMODL1 RALYL CARD8 PELI3 GPX8 ADGRD2 MS4A15 UMOD DCAF8L1 AK6 ART5 FAM184A GRM5 SPATS2L OR10G4 AIPL1 C10orf90 ZNF473 CRYBB2 ACVR1B APOA4 HSF4 SRRD RPP38 OR2B11 C16orf78 NANOS2 IL12B HEXB OR13C9 RBP2 AANAT TDRKH SFR1 SREBF1 FGF18 RABEP2 FBXO46 SLC35E1 OAS1 METTL23 APOA1 KCNG4 PRAMEF10 TMEM18 LSM8 DUSP15 MASP2 CNGA4 CHRND SCGB3A1 EIF2AK4 OR2T8 GDF7 INSL3 SNED1 NR5A1 CYP11B2 SMAP1 NOX1 COX4I1 DRD3 LRRC14B MEOX1 GOLGA8O SRA1 C2orf76 MRAS KNCN CIMIP6 SLC10A7 FAM78B CNGA3 CSF3 RHEB C14orf180 DNAH10 SH3BP2 CLCN1 SHISAL2A VPS54 PLA2G4D SSTR2 SIKE1 UBXN2B YARS2 TAT KIF2A CTBS PLXNB3 SPATA31D1 TMPRSS4 TNFRSF14 MLNR HNF1B KRT12 NXPE4 MMUT PGAM2 ERMAP DCUN1D2 PKD1L2 PNMA8A ACOT9 DNASE1L1 TF NR2E3 CXCL5 GLA CMA1 TPH2 SHISA3 RADIL CPLX2 PHYHIP BMPR2 GRIP2 FA2H OR52I1 COL4A3 CRLF1 CHMP3 VSIG8 MXI1 MVB12B CRTC1 SPRN FAM3D KIAA1755 PARP2 SLC3A2 HS3ST6 CRHR1 RELB CACNA1C MUC21 VN1R3 KRT14 CGB5 ADAMTSL1 CHRNA2 GPR32 INPP5E ARTN CHRNA4 ABCC8 SCN8A GATA3 KIT MED8 PKLR IAH1 CHRNA7 CEACAM16 INHBB STUM SYPL2 LEFTY2 GPHB5 DBX2 ZNF557 JAKMIP3 KCNK4 RHOXF2B MROH7 FGF8 RNASEL HDLBP MUTYH NR2E1 CCNO IL1RAP NPNT NTM ZSCAN2 IGFL4 PTGER3 SPANXN3 TNFRSF4 LPAR2 SUMF2 C8orf58 NPDC1 SLC6A8 FUT6 TNFRSF18 CCDC183 PLSCR1 QRFP CRH CIMAP3 PRAMEF14 PRRG1 LMBR1 UNCX VWA5B1 AGBL1 INTS3 BANF2 LCK DPP6 USP18 ADRA1D NPW SOX9 GDF2 ZNF780A KCNIP3 GRINA ZNF284 GNG5 NTRK1 CPLX3 FCN2 ACP1 PFN3 BUB3 MAT1A SHOX ARHGDIG MLPH CHGB UAP1L1 RSPO1 ENKD1 VGF RMDN3 STH KCNK1 MTFP1 MS4A13 DBNDD1 ZCCHC9 HNRNPR MCHR1 CASP8 VMAC CEMP1 IFITM1 SIGLEC8 OR6S1 DENND1B SERPINA11 LDLRAD2 TMEM236 AURKC FABP6 FGF21 PRSS54 SEMA7A EIF3B NIPAL4 HSD17B3 MED27 FBF1 IFT74 MAD1L1 NUDT17 TTLL9 ASH2L ARID3C JADE3 HTR6 CBL IFNW1 SLC2A1 PDX1 TNFSF9 AQP2 CHRNA3 LRRC17 ESR1 NFKBIA FAM156B EBI3 ARHGAP17 PTPN20 HAMP TNFSF14 FGF23 OR5C1 IZUMO4 MROH6 UCN NTRK2 LCN6 GBA1 TMEM200B MTNR1A FGF4 KRTAP5-6 AVP MIX23 HAPLN4 NPPB GPRIN2 IL23A INHBC ADGRA1 INO80E LCN15 HEATR9 NR1H2 PSPN ARSL TBC1D26 FAM24A IRF2BP2 PSMD12 HTR2A VHL IRF3 COL7A1 KRTAP5-3 RPL31 IL31RA FAHD1 CLRN2 INSC SLC26A2 SHH HILPDA ADISSP IL12A AGER UMPS EREG TUT4 SCRT1 CSTF3 PRKD3 LCAT PAK2 SHISA2 CMPK1 CAMSAP3 MRFAP1L1 RGR JMJD8 DTWD1 LMBR1L KIAA2012 NANOS3 C2orf80 ATP2B3 EPHA10 FBXL19 PCARE GABRA1 DDC SLC12A3 SPTLC3 ARSI TMPRSS6 FUT1 SNX21 PEX12 HSD11B2 EVX2 TH TEFM C6orf141 OPRL1 BARX1 TRAK1 HMGN2 VHLL ZSCAN26 SYTL1 SLC25A30 ADIG CYB5R5 TMEM198 CBLN3 GOLGA6L10 CDRT15 DAPK2 KIR2DL5A BRAT1 INSR FGF5 IGSF3 EED GPHRA SNUPN RBM3 HSD17B1 RNF187 IFNAR2 P4HA1 ATPAF1 GRN GDF11 MAMDC4 DEFB103A BPIFB3 LKAAEAR1 FTO VAV3 LYN TNFSF11 TTI2 EEIG2 GAL TCEAL3 LGALS7B MME ZNF740 NRG2 C3orf22 THPO GSTM4 GALK1 MLN IFNL2 CCDC122 NEFM CIB4 HTR1B HAO2 RLIG1 SLC5A5 LPL IRF1 MUC17 DROSHA SPOCK3 IL34 COL17A1 PCSK1 CPT1A SEMA6C CMTM5 SOHLH1 HAUS5 ANO6 SGCB NPC1L1 GJD4 SLC38A10 CFAP73 PRAMEF18 COP1 MIGA2 NMS EIF4B CXXC1 PLPPR5 ASTL KRT2 F2 ESRRB SRD5A1 CHCHD1 GPER1 OR1M1 GRIN2A PRAMEF20 BACH2 ENG MICAL3 SCNN1A SLURP1 C1orf116 OR10G3 DEPDC5 ZNF385C ZNF629 CTU2 AIRE H2BW1 SCGB2B2 BNIP5 NUGGC COMMD5 FGFR4 BSX S100A1 C4BPB EFR3B LHFPL7 CKMT2 THRA PTHLH CUL1 SBK1 PI3 BCL7A CAST PLCB3 SCN3B OSGIN1 TMEM179 UBE2L3 PSMB11 GABRD OR9Q1 NRG3 MRPL20 PARD6A PLOD2 DGKZ LDLRAD1 OR2G6 RAB11FIP1 PDE4C CYP11A1 SNCB IMPDH1 NR2C1 LTB PNMA5 ISG15 PCCA MFSD2B PC IFNL3 MAPDA IL17RD FABP2 ZNF648 ZNF112 BPY2B UNC45B BMP3 L3MBTL3 GOLGA7B TUBB3 RAP1GAP2 MYH7 MAGEB16 CHM EDN2 ZNF121 EIF4E1B IL3 TMEM91 THSD7B LINGO4 RYR1 NQO2 TYMP RBP5 CYS1 LINGO3 CLEC18B GDF10 AGXT SUMO2 GABBR1 AWAT1 GRIN2C GPR108 PLCXD3 CPN2 BPIFA1 PASD1 NPEPPS FAM221B DMP1 LRRC1 TSPY3 LCNL1 CHRM4 HTR3C RBP7 CEP85L DUOX2 PNPLA7 SFTPB CHI3L2 HMGCL FUT2 LHX8 EIF2AK2 PDE6B DNAJC19 SDC4 TNRC6B OR10A3 PDCD1 PTX4 PSD3 LHX9 LEP MYO7A KRT17 ATP4B ACTL10 ATL3 NDRG1 CDC50B CACYBP PLCH2 DAPL1 KCP C16orf89 RLN3 RBFOX2 SFI1 ZKSCAN2 PELI1 RPF2 HEPN1 SEMA4C ERGIC1 GHRL HDAC1 DRD2 FBXO48 ANKZF1 ADCYAP1 HNF1A SHBG MRGPRE OR1B1 CACNA2D2 RXFP3 TRIM22 MAP3K19 KDM1A KIR3DL2 TAFA3 C2orf15 MSGN1 SLC22A2 WFIKKN1 FAM32A DIPK1C RORC C1QL3 NIBAN3 KIR2DS4 CLEC20A KLK2 TTYH1 ZNF205 KBTBD13 GUCA2A ALDOA CCDC43 C10orf62 GP2 AGAP1 CYP2J2 CERKL CKAP5 GUCY2D MICOS10 CCL8 C4BPA ISX TNFRSF13C CYP26A1 MYBPC3 ACVR2A SEMA3G SCN4A TREX2 LEFTY1 CATSPERH TUBGCP5 IFT43 SLC52A1 C8G DNAJC21 PAGE5 PACS2 DEFB132 CGB3 CACNA1B KCNJ11 TAC4 OR2G3 ASB18 RIGI RB1 DMRTC1B IFNA6 C2CD4B ACP3 HMOX1 PRDM7 FAM131B CD79A GOSR2 KLRD1 PAK5 ATP4A LTB4R OR2T10 SPATA31G1 HRCT1 MED11 TENM4 HMGCS1 SRSF5 F7 LTF TRIM71 OR10G2 GLTPD2 SLC17A3 CCDC78 BMPR1A DCAF12L2 INHA IFNA13 MPZ GREM2 GNA11 CCDC177 GIPR HMGCR NR0B1 RPL22L1 PIK3R6 ARHGAP27 PLEC SEMA4D STC2 S100A2 CDC23 OR2T35 CST4 MAPK8 HAP1 SLC3A1 CXCL17 GTF2IRD2B ARMC5 SACK1F GHRH ACVRL1 RPAIN RAPGEF3 GAD2 H2AB1 SYCN NUTM2A OPCML SLC35F3 GPR139 CFC1B MPPED1 XKR7 POLR1H GPC2 HRNR MBOAT4 HTR3B TMEM89 PAX3 PTGER1 PIR KRTAP24-1 IRF5 ARSH C6orf136 PRDX1 IL9R MAP3K8 DRD4 POLR1F GTSF1L FCRLB PTRH2 KMT5A NMNAT3 WIPF3 TNFRSF25 CCL28 ZNF697 PRAMEF5 ZFTRAF1 OR51B5 FECH PGLYRP4 OPRK1 KIR2DL1 MAEA MIIP RASGRP2 MAPT ANG LTBP1 FAM110A OXLD1 PF4V1 NFATC4 IFNLR1 CHIT1 GLT8D1 BPIFB4 CT47A10 MAP3K14 ESM1 SMIM15 MAPRE2 NODAL RHO AMH F12 GUCA1A RSPO4 OAS2 FGF22 CCL24 ADRB2 STPG3 LMAN1L ZCCHC2 DBX1 TRIM27 EPX ASRGL1 OTUD4 C7orf57 DERL3 PHLDB3 DMKN SLC5A9 DUOXA2 FBXO44 SERBP1 BTD TENT4B RETN FABP4 SLC45A1 IL22RA1 SLC47A2 PTGDR ANGPT4 ERCC6 TTC36 ZNF585A ITGB7 CCR9 LHB SPATA31C1 CEP290 PKD2 TNFAIP3 IL12RB1 CCL27 CCR4 HEY1 OPN1MW PAM ISG20 CACNA1I PIK3CD OR2AE1 MC3R SLC35A2 SPDYC POU3F4 IL17F GBE1 SLITRK2 OR7D4 ACER2 NCOR2 TNK2 LRIT2 BICDL2 ZNF613 TNFAIP8 GCGR KIF19 IRF7 NT5C1B NCCRP1 GRIN1 TSTD2 WBP1L KRT9 PLIN4 CCKAR ZNF99 ADIPOQ EPHA8 GPATCH8 NAA60 HNF4A GBP2 GRAP2 SLC45A2 GSN GALR2 MEFV FAM163B PROCR KLK10 CD8A NWD1 RNASE13 FGFRL1 PTGIS CRIM1 LIPA CD70 MTUS1 CDHR4 INHBA PRSS53 KHK SLIT1 CELF4 C5 CAMP TRAF3 MAPK15 C8B STEAP3 MID1 CALCA FGF3 VASH2 SERPINA3 RSAD2 OR10Q1 FAM47C PLXNB2 GPR157 S100A5 COMMD9 CST9 SLC9A6 CTF1 TNFRSF13B MRM2 DNAH17 SYT2 HSPA2 NCBP2 ZFYVE27 C1orf167 ROBO3 GSTM1 ADRA1A PGPEP1L ATE1 S100A6 MTNR1B KLHL3 OR51I2 TNFRSF8 PIRT MDK DENR BMP8A CLMB SFTPA1 HLCS CCL25 HMCN2 GRIA1 PDE1B SLC5A10 RUNX2 OSMR CLCN5 IL13 TDP1 NKX2-1 EDN3 ENTPD2 CLDN4 ZNF37A KRTAP27-1 LRRC38 ZAP70 IGSF11 GP9 FGF6 CYP2E1 SNX29 SHLD2 FSD2 SIRT3 GALNTL6 LGR6 ABLIM1 FGF19 MCCD1 DENND11 TRIM67 CYP21A2 ALDH18A1 IL36G PROSER3 ACVR2B ANKRD34B SLC12A1 IFIH1 OR2T11 OR6V1 CHRM1 GAB4 FAM133B FGF16 CARMIL2 ACTN2 ACSL6 ATOSB HSF5 PIK3R1 CYP27C1 BICD2 PCP4L1 KLF13 FAM168B FLG2 TRPT1 KAT6A TG TRIM32 XCL1 RRM2 NLE1 MTFR1L PPP1R27 CD247 SLC11A2 PIK3R5 CD1D OR8S1 SEMA6B ZNF554 TBX6 ACHE FAM227A DMPK PNP PABPC1L2A MUC1 LSM6 TSPAN11 PGLYRP1 CHRNB4 ZNF787 AIFM3 RPP14 NPY2R CA7 PMM2 SCN5A WTIP CNOT4 COL4A4 CSHL1 COL9A2 GLUL CFAP157 OPALIN TSC1 CIMIP2A SLC25A51 GRIK3 EXO5 SEMA3B ARLN OR10T2 C1QL4 PROC FGD3 FAM53A USP14 PIK3CB TINCR TP53BP2 RFX4 CARHSP1 ABCC6 SBK2 GJB1 SLC35D3 LRRC24 A3GALT2 RGS8 PHF21A SLC5A1 RAET1E TET3 MCHR2 HIC1 MAGEA3 APOBEC3H SHC3 MGAT5 IFNB1 PLCG1 GSTA3 PRLHR GRM8 PDIA2 ANKRD34A GGCX ARPC5 SOD1 CACNG1 FBXO7 ALPK1 SLC10A2 CYP1A2 MIF SFTPD NAAA PKD1 MZT2B LAT DUSP29 CRX KY TTC7B ZNF846 KLK6 AGRP R3HDML MX2 AGAP5 GIGYF2 AFDN SEMA4B CD1C IGSF9B HES3 CEP131 PYDC2 ELN ELMO1 SELE SLC29A4 RASSF10 FAM209A ROM1 FUOM MPL ACOT6 OCM CLCF1 GALP BPIFB2 CIITA FCRL6 LHCGR SSTR3 HTR3A PFKL D2HGDH GPR17 MX1 CDY2B IL27 OCRL GRAMD2A IFIT3 SLC44A2 SLC35E4 SC5D TCP11 FGF20 ISCA1 OSM CHIA OR13C8 PRNP OR10A6 ALG13 HLA-DMA TRIM72 CLCC1 OR2AT4 MAB21L4 VDR SSTR5 NR0B2 IL36A INTS4 P4HA2 LPIN3 GLP1R CXCR6 FLT1 NCR1 DHRS7C HTR1A CELA1 ADRB1 ZNF239 ERLIN1 OR4D9 PLEKHA1 FGF17 PTH2 AZGP1 CLCNKA C11orf86 LRRC73 LIMS1 CHRNA1 TOR1AIP2 GALE LCN12 OBSCN CHGA OTUB2 POR LMTK3 IRF9 CD1E TBCE HRAS MCTS1 MIA ABCB8 OR51D1

Column: 12884_2024_6526_MOESM3_ESM.xlsx-Sheet1-Preeclampsia_with_term_birth
Genes (347): DNM2 HMOX1 TAP2 PRRG1 ZMYND8 SH3TC2 TSC22D2 MAML2 IRF9 XAF1 TNFRSF10D NFIL3 PRG2 TREM1 IL1R2 SIGLEC6 NOTUM GATA3 LEP SH3PXD2A SLC6A6 INHBA SLC19A3 PAPPA2 LTF LRRC1 KRT19 CRKL CITED2 NECTIN4 SACK1B MSR1 TRIM24 RASSF8 ITPRIP RHOB ACKR2 NPEPPS SLC2A1 NDRG1 LRRFIP1 ADAM9 GALNT2 PLIN2 SEMA3D OAS1 SMIM5 MGAT3 GPR32 HTRA1 ELK1 PEG3 TRIP10 IL1RAP ENG SYDE1 GREM2 MMP14 NEURL1 PAM SMARCA1 ITM2B SLC2A3 CCL8 CLIC3 LEPROTL1 IFITM1 PRKAB2 FOXJ3 RSAD2 SLC35F2 MX1 FKBP8 MARCKS CERCAM GAPDH OSMR MTMR4 LGALS8 SMAD6 ZNF462 TPM1 MYOF PKNOX1 SLC16A3 INHA ERO1A SOD1 SLC60A2 KMT2E ADAM12 ZC2HC1A RBP7 KRT7 HMGB3 GRHL1 IPMK HS6ST1 SLCO2A1 CALM1 GLIPR1 STC1 PLAAT3 NFKBIA CXCR6 MORC4 WWC3 GLUL BACH1 APOBEC3A HACD2 NEBL MED13L MX2 ZFP36L1 XCL1 PRRG4 KIF2A BCAR3 FN1 GPX3 PPARG OASL GSE1 HFE ARID3A CDC42SE2 LIMS1 PTBP3 UBE2Q2 TES PLAC8 C5 NNAT BHLHE40 ESYT2 CD22 KLF4 LIMD1 STK24 GUCA2A LRRC8A COTL1 PIK3CB IRF2BP2 CLIC4 BNIP3L OR2W3 SERPINB9 ZNF703 EPS8L1 USP18 SLC16A1 RBM3 SEMA7A CXCL8 ANKRD36 PKM SERPINE2 IL27RA FOSL2 MME MAFF FXYD3 SNX9 HACL2 RBFOX2 PTPRU MICAL3 LGALS3BP HSPA2 WWTR1 POR TNFSF10 CEBPA PDLIM2 FAM43A IGFBP5 JUNB AHNAK FAM25C ITGA5 ISM2 RDH13 BCL6 ZNF626 MTUS1 VEGFC CREB5 SARAF PIK3AP1 OPRK1 PLEKHA6 KRT23 DEGS1 HERPUD1 PROCR TFAP2A CGB1 RCAN1 NEDD9 LDHA CDO1 SEMA4B WFS1 ISM1 RFK JUP SH3BP2 PDK1 XCR1 ARHGEF35 FAM168B NRIP1 EFNB1 LYN POSTN RAB8B ARRDC3 EAF1 TPBG HTRA4 SASH1 CCL20 PLEKHM3 TIMP3 HILPDA SERTAD2 TECR SUN2 BDNF CCR7 OCRL CD9 MAN1C1 DSP ERRFI1 PIK3R1 STC2 BASP1 TCF7L2 RHBDD2 TNFRSF10B EFNA1 EFHD1 KLF3 FAM120AOS CCND3 RBM22 CCL28 TRAPPC14 POFUT4 CGB3 WDR91 GPR157 PTK2B DARS1 IGSF3 SERPINA3 SFXN3 CDK19 FAM120A SERPINE1 PDIA4 IER3 IL1RN CHN2 P2RY2 CRABP2 ALDOA FSTL3 SH3BP5 SCARB1 SPTLC3 FHL2 MR1 FNBP1L C12orf75 SLC11A1 ACSF2 IGSF8 LTBP1 CRH GPER1 HPS3 CEBPD C1orf21 FAM156B PLOD2 INSL4 MOB3A PLXNC1 ERGIC1 CYREN DOCK5 PLEC PARD3 IL2RB TRAF3IP2 FGF9 LIMCH1 CCSAP CCRL2 MAST4 PELI1 PARD6B DUSP1 TACC1 TMCC3 AGPAT5 MIF SEMA5A CEBPB IRF2BPL EGLN1 CD276 ACER2 TBC1D22A ALKBH5 DCP2 EZR CGB5 NABP1 PTGES CSNK1E ANXA4 FLNB FLT1 SEMA4C ERVH48-1 CSNK2A2 MAP3K8 CSH2 ERP44 CSHL1 HPCAL1 CYP11A1 TXNRD1 INSIG1 P4HA1 DDA1 SLC11A2 TSTD1 CTLA4 MED12L MTHFD2 SWAP70

Column: 12884_2024_6526_MOESM4_ESM.xlsx-Sheet1-HFE
Genes (55): MIF PDK1 INHBA CCL8 TNFRSF10B MX1 IFITM1 CCL28 IRF9 GUCA2A CRH GREM2 CXCR6 CGB3 GPR32 SH3BP2 LTF SEMA3D CGB5 SEMA7A OSMR HSPA2 GPER1 OPRK1 SEMA4C IL1RAP NDRG1 RBP7 SOD1 SEMA4B CTLA4 MX2 TNFRSF10D STC2 CSHL1 NFKBIA FLT1 PROCR RSAD2 LIMS1 PIK3R1 ENG LYN ACKR2 XCL1 MAP3K8 SERPINA3 PIK3CB CSH2 C5 OAS1 INHA LEP LTBP1 HMOX1
